Paper: PMC10287742
Gene lists read by software from the paper's tables and supplementary files (Rummagene). Names were converted to human gene symbols, whatever the organism studied; row order is not kept.

Column: 41467_2023_39295_MOESM4_ESM.xlsx-Figure_3-Unnamed_1
Genes (74): AP1G2, APPL1, ARFGEF1, ARHGAP4, ARHGEF2, ARL1, CBLB, CCDC18, CCDC88B, CDIPT, CHMP1A, CKAP5, COMMD10, CYLD, DENND4C, DOCK11, DOCK8, DYNC1H1, ELP1, EXOC2, EXOC4, FAR1, FHIP2A, FHOD1, GAPVD1, GCN1, GIT2, GMIP, GRIPAP1, GTPBP1, GZMM, HOOK3, HVCN1, INF2, INPP5D, IRF3, ITGAM, JAK1, KIF11, KIF13B, LRBA, MACF1, MADD, MVK, MYO18B, NBEAL2, NCAPD2, NCKIPSD, NEK9, OSBPL3, PEX11B, PIK3CG, PITPNM1, PPP6R1, PPP6R3, PTPRA, RNF213, RNF31, SBF1, SELENOK, SFXN4, SLC35E1, SYNJ2, TBC1D1, TBK1, TIMM29, TSPO, UBR1, USP24, USP4, VPS51, WDR6, YWHAG, YWHAQ

Column: 41467_2023_39295_MOESM1_ESM.pdf-12-Unnamed_0
Caption: with GPS (out of a cohort of 13) from nine unrelated families (Supplementary Fig. **1A**)  Supplementary Information
Genes (25): ATXN2L, BAG2, CRLF3, DDX17, DNAJA1, EIF4G1, FAM120A, GIGYF2, HSPB1, LARP1, NBEAL2, NONO, OGT, POLR2B, RPL24, RPS8, SEC16A, SLTM, STAU1, TUBB4A, TUBG1, UPF1, VAC14, YTHDF2, ZC3HAV1

Column: 41467_2023_39295_MOESM1_ESM.pdf-22-SORD
Caption: with GPS (out of a cohort of 13) from nine unrelated families (Supplementary Fig. **1A**)  Supplementary Information
Genes (31): AGO2, AIP, APOL2, BAG6, CAPRIN1, CCT8, DNAJA2, DNAJC7, FARSA, HNRNPA0, HNRNPAB, HSPA1B, HUWE1, LARP4B, NTPCR, NUDT21, PABPC1, PABPC4, PSMC2, RANGAP1, RFC5, RPS13, RTRAF, RUVBL1, RUVBL2, SEC22B, SERBP1, SHMT1, SORD, TUBB, UBAP2L

Column: 41467_2023_39295_MOESM1_ESM.pdf-66-RTCB
Caption: with GPS (out of a cohort of 13) from nine unrelated families (Supplementary Fig. **1A**)  Supplementary Information
Genes (30): AKAP8, AKAP8L, ALDH7A1, ALYREF, AMOT, ATXN2, BAG4, CCAR2, CPSF1, CPSF4, GPN1, HNRNPA3, HNRNPD, HNRNPR, ILF3, LARP4, MTHFD1, PABPN1, POLR1C, POLR2E, RALY, RBBP7, RBMX, RPL10A, RTCB, TARDBP, TUBB2A, TUBB4B, TUBB6, UBC

Column: 41467_2023_39295_MOESM1_ESM.pdf-74-CDC42EP1
Caption: with GPS (out of a cohort of 13) from nine unrelated families (Supplementary Fig. **1A**)  Supplementary Information
Genes (28): CHERP, CPEB4, CPSF7, DNAJB6, DOCK7, EIF4G3, ELAVL2, FIP1L1, FMR1, FXR2, GTF3C5, HAX1, HELZ, IGF2BP2, IGF2BP3, LSM12, MOV10, NCOA1, NCOR1, NUFIP2, PIKFYVE, PRRC2A, PUM1, QKI, RANBP2, RBM14, RBM7, RBMS1

Column: 41467_2023_39295_MOESM1_ESM.pdf-77-STAU2
Caption: with GPS (out of a cohort of 13) from nine unrelated families (Supplementary Fig. **1A**)  Supplementary Information
Genes (14): CDC73, HNRNPA3, SUGP2, THRAP3, TNRC6A, TRO, TUBA1A, TUBA3C, UBR5, YBX3, YLPM1, ZFR, ZNF318, ZNF326

Column: 41467_2023_39295_MOESM1_ESM.pdf-81-Unnamed_7
Caption: with GPS (out of a cohort of 13) from nine unrelated families (Supplementary Fig. **1A**)  Supplementary Information
Genes (48): ABCB7, ANKRD17, ANKRD28, ARID3A, ATG16L1, ATXN2, AURKB, CALCOCO1, CCNA2, CHDH, CKAP4, DCD, DIS3L, DNAJC21, DOK1, DTX3L, EHMT1, EHMT2, FLAD1, FLI1, GGA3, HCCS, HMGCS1, INTS1, INTS9, JMJD6, LYAR, MAP4K4, MIOS, NBEAL2, P3H1, PCM1, PDHX, PLS3, PTGDR2, RALGAPB, RPUSD2, THEMIS2, TMEM214, TMEM245, TOM1, TOMM34, TRAPPC10, TRIM38, TUBB6, UBQLN4, YBX3, ZNF143
